Paper: PMC6039481
Gene lists read by software from the paper's tables and supplementary files (Rummagene). Names were converted to human gene symbols, whatever the organism studied; row order is not kept.

Column: 41439_2018_Article_16.nxml--Gene
Caption: age. Our proband was tested with a nephrotic syndrome/focal segmental glomerulosclerosis sequencing panel (Table **1**)  Nephrotic syndrome/focal segmental glomerulosclerosis sequencing panelACTN4ANLNARHGAP24ARHGDIACD2APCOL4A3COL4A4COL4A5COL4A6COQ2COQ6COQ8BCRB2CUBNDGKEEMP2FAT1INF2ITGA3ITGB4KANK1KANK2KANK4LAMB2LMX1BMYO1ENEIL1NEXMIFNPHS1NPHS2NUP107NUP205NUP93PAX2PDSS2PLCE1PTPROSCARB2SMARCAL1TRPC6TTC21BWDR73WT1XPO5
Genes (44): KANK4, SMARCAL1, NUP107, NUP93, WDR73, ARHGAP24, ITGB4, ITGA3, CD2AP, COL4A6, FAT1, SCARB2, LAMB2, TRPC6, COQ6, KANK1, WT1, EMP2, NPHS1, KANK2, PDSS2, PAX2, CRB2, TTC21B, DGKE, CUBN, NUP205, COL4A5, ARHGDIA, PTPRO, NEIL1, LMX1B, NEXMIF, ANLN, COQ2, ACTN4, XPO5, COQ8B, PLCE1, COL4A3, MYO1E, NPHS2, INF2, COL4A4
